Paper: PMC2785841
Gene lists read by software from the paper's tables and supplementary files (Rummagene). Names were converted to human gene symbols, whatever the organism studied; row order is not kept.

Column: 1471-2164-10-544-S3.XLS-TableS3-gene_name
Caption: discovery rate (FDR) P < 0.10. In Additional File 2, the genes (n = **3**)  Additional file 3Table S3. Differentially expressed genes between the receiver (R) and the pecker (P) group  Click here for file
Genes (189): AADAT AASDHPPT ABCG8 ACLY ALKBH2 ALLC ANAPC16 ANGPT4 ANKRD12 ANKS1B ANKS6 ARFGEF1 ARIH1 ARL6 ASB18 ASB9 ATAD2B ATG4C ATG9A ATP13A1 ATP2A2 BAG4 BCCIP BLTP1 CACNA1C CARD11 CARHSP1 CARNMT1 CELF1 CEP85L CFAP47 CHMP7 CILP CLASP1 CLRN3 COL12A1 COL19A1 COL6A3 CP CPA1 CYP20A1 CYP27A1 DDX25 DENND3 DENND4A DLL1 DMAP1 DMXL2 DNAAF9 EHBP1 EIF2B2 ELP3 EPGN EPHB3 ERCC3 ETS1 FAM13A FAM78B FBXO39 FBXW8 FGF10 FGF12 FOCAD GHITM GJA1 GMPPB GNG4 GPATCH8 GPR149 GPR171 GRB2 GSE1 GTF2I HAO2 HAUS1 HHAT HOXD12 HSPD1 IGBP1 IGF2BP2 IL15 IL22RA1 ITGA2 JADE1 JPT2 KANSL3 KBTBD11 KIAA0232 KLHDC4 LAMC1 LDLRAD3 LPAR5 LRRC74A LRTM2 LTC4S MAP4K5 MBP MCM10 MDGA1 ME3 MFSD2A MGAT4A MLST8 MMD MOCS3 MOXD1 MTERF3 MTO1 NDFIP2 NECAB1 NEURL2 NFATC1 NLRX1 NQO1 NTPCR NUP42 OBI1 P2RY13 PABIR2 PBX3 PCDH12 PCSK5 PDHA1 PGAM1 PHYHIPL PIERCE2 PKM PLEKHA6 PMM1 POC1A POGLUT2 PRCP PRLR PTPRO RALGAPA1 RASD1 RAVER2 RBM18 RLBP1 RNF19A RPS6KB1 RRAGD RWDD1 SCN8A SCP2 SCUBE1 SENP2 SEPHS1 SHROOM2 SLC23A2 SLC6A20 SLCO3A1 SNCA SNRPB2 SNW1 SOCS5 SOX11 SPSB4 ST7L STXBP6 SUGT1 SYNE1 SYT9 SYTL2 TALDO1 TAMM41 TENM4 TES THADA TMEM43 TMPRSS15 TNFSF13B TOX3 TRIM13 TRIO TRIOBP TTC13 USP25 USP3 UVSSA WIPF2 XCR1 XRCC5 ZBTB35 ZC3H14 ZDHHC17 ZFAT ZNF639 ZWILCH

Column: 1471-2164-10-544-S2.XLS-TableS2-gene_name
Caption: P&R and R are presented. The logFC was in the range of 1.5 to -**2**  Additional file 2Table S2. Differentially expressed genes between the pecker and receiver (P&R) group and the pecker (P) group  Click here for file
Genes (194): AADAT ABCE1 ACLY ACRBP ADGRV1 AKR7A2 ALLC ALPK1 AMOT ANKRD12 ANKS1B ANKS6 AP3M1 ARMC10 ASIC1 ATG9A ATP13A1 BAIAP2L2 BCCIP BCL11B BLTP1 C21orf91 C2CD2 CACNA1C CACNA1S CARD11 CARHSP1 CCNC CDH20 CELF1 CEP170 CEP20 CEP85L CETN3 CHD4 CHRNA5 CIDEA COL12A1 COL6A3 CPA1 CPSF4L CRTC1 CYP20A1 DDX25 DENND3 DHODH DLL1 DMXL2 DNAAF9 DNAJC1 DOLPP1 ECEL1 EHBP1 EIF2B4 EPGN EPHB3 ERCC3 ETS1 FAM78B FBXL13 FBXO39 FBXW8 FETUB FGF10 FOCAD FTO GHITM GNG4 GPATCH8 GPR149 GPR171 GPR34 GRB2 GREB1L GSE1 GTPBP2 HEATR5B HHAT HMGB2 HMGCLL1 HOMER1 HSPD1 ICE2 IGBP1 IL15 IL22RA1 INSC IQCE KANSL3 LAMC1 LDLRAD3 LGMN LRRK2 LRTM2 LTC4S MAT1A MATN2 MFSD2A MGAT4A MGST3 MLST8 MMD MTO1 MYOCD NCAPG2 NDFIP2 NECAB1 NEURL2 NF1 NFATC1 NPAS3 NQO1 NTPCR NUP155 NUP42 OGA P2RY13 PABIR2 PCDH12 PDE4B PDGFB PGAM1 PKM PMM1 PNRC2 POC1A POGLUT2 POMT1 PPP1R7 PRCP RASD1 RERE RFNG RLBP1 RNF19A RPE RPS6KB1 RRAGD RRP9 SALL3 SAP18 SBDS SCN3B SCN8A SCP2 SHROOM2 SKIC8 SLC23A2 SLC43A2 SLCO3A1 SMPD4 SNU13 SNW1 SPG11 SPSB4 SPX SRF SRPK1 STXBP3 STXBP6 SUPT4H1 SYNE1 SYT9 SYTL2 TAF1D TENM4 TERF2 THBS1 TIMD4 TMEM43 TMPRSS15 TNFRSF11B TNNI2 TRIOBP TRIP11 TSLIG2 TSPO TTC13 UNC5C UNC5D USH2A USP3 USP37 UVSSA VLDLR VPS35L XRCC5 ZBTB35 ZC3H14 ZDHHC17 ZDHHC18 ZFAT ZNF217 ZNF639

Column: 1471-2164-10-544-S1.XLS-TableS1-gene_name
Caption: In Additional File **1**  Additional file 1Table S1. Differentially expressed genes between the pecker and receiver (P&R) group and the receiver (R) group  Click here for file
Genes (94): ABHD12 ACP3 ADAM32 ADAP2 ADHFE1 AIF1L APBB2 ARFGAP1 ARFGEF3 ARHGAP40 ATAD1 ATP11B ATP6V0A2 BICD1 BLTP3A BTBD8 CAMSAP2 CAP1 CCNG1 CEP170 CHRNA4 CSTF1 CTSV DENND3 DGKZ DNAJB12 DPH5 EIF2B2 ENTPD7 ERCC5 FAM53A FAM81B FLT4 FRYL GNAL HTRA2 IFT172 IL15 JPT2 KBTBD11 KCNC1 KIAA0753 KLHL27 KMT5B LIMA1 LRRC47 LRRK1 LYRM1 MBIP MMP1 MOCS3 MOXD1 MYNN MYO1D NKIRAS1 NLRX1 NUDC NUDCD1 OMG PDHA1 PIGK POFUT2 POFUT4 RAB11FIP2 RAP2C RCL1 RWDD1 SLCO5A1 SMYD1 SOCS5 SORCS3 SPAG9 SUSD3 SYT14 SYT9 TDRP TFAP2A TGM4 TNFSF13B TOMM20 TP53INP2 TPRA1 TRRAP TSNAX VDAC2 WDR17 XG ZCCHC9 ZFHX3 ZNF276 ZNF608 ZP2 ZPR1 ZWILCH
